Gene lists read by software from the paper's tables and supplementary files (Rummagene). Names were converted to human gene symbols, whatever the organism studied; row order is not kept.

Genes (11): CCND1, EGFR, FGF19, FGF3, FGFR1, KRAS, MAP2K1, MDM2, PIK3CA, PMS2, TP53
Column: or-54-04-08967.nxml-Table_II-Ope_tissue

Genes (334): ABL1, ACVR1B, AKT1, AKT2, AKT3, ALK, ALOX12B, AMER1, APC, AR, ARAF, ARFRP1, ARID1A, ASXL1, ATM, ATR, ATRX, AURKA, AURKB, AXIN1, AXL, BAP1, BARD1, BCL2, BCL2L1, BCL2L2, BCL6, BCOR, BCORL1, BCR, BRAF, BRCA1, BRCA2, BRD4, BRIP1, BTG1, BTG2, BTK, CALR, CARD11, CASP8, CBFB, CBL, CCND1, CCND2, CCND3, CCNE1, CD22, CD274, CD70, CD74, CD79A, CD79B, CDC73, CDH1, CDK12, CDK2, CDK4, CDK6, CDK8, CDKN1A, CDKN1B, CDKN2A, CDKN2B, CDKN2C, CEBPA, CHEK1, CHEK2, CIC, CREBBP, CRKL, CSF1R, CSF3R, CTCF, CTNNA1, CTNNB1, CUL3, CUL4A, CXCR4, CYP17A1, DAXX, DDR1, DDR2, DIS3, DNMT3A, DOT1L, EED, EGFR, EMSY, EP300, EPHA3, EPHB1, EPHB4, ERBB2, ERBB3, ERBB4, ERCC2, ERCC4, ERG, ERRFI1, ESR1, ETV4, ETV5, ETV6, EWSR1, EZH2, EZR, FANCA, FANCC, FANCD2, FANCG, FANCI, FANCL, FAS, FBXW7, FGF10, FGF12, FGF14, FGF19, FGF23, FGF3, FGF4, FGF6, FGFR1, FGFR2, FGFR3, FGFR4, FH, FLCN, FLT1, FLT3, FOXL2, FUBP1, GABRA6, GATA2, GATA3, GATA4, GATA6, GNA11, GNA13, GNAQ, GNAS, GRM3, GSK3B, H3-3A, H3C2, HDAC1, HGF, HNF1A, HRAS, HSD3B1, ID3, IDH1, IDH2, IGF1R, IKBKE, IKZF1, INPP4B, IRF2, IRF4, IRS2, JAK1, JAK2, JAK3, JUN, KDM5A, KDM5C, KDM6A, KDR, KEAP1, KEL, KIT, KLHL6, KNSTRN, KRAS, LTK, LYN, MAF, MAGOH, MAP2K1, MAP2K2, MAP2K4, MAP3K1, MAP3K13, MAPK1, MAX, MCL1, MDM2, MDM4, MED12, MEF2B, MEN1, MERTK, MET, MITF, MKNK1, MLH1, MPL, MRE11, MSH2, MSH3, MSH6, MST1R, MTAP, MTOR, MUTYH, MYB, MYC, MYCL, MYCN, MYD88, NBN, NF1, NF2, NFE2L2, NFKBIA, NKX2-1, NOTCH1, NOTCH2, NOTCH3, NPM1, NRAS, NSD2, NSD3, NT5C2, NTRK1, NTRK2, NTRK3, NUTM1, P2RY8, PALB2, PARP1, PARP2, PARP3, PAX5, PBRM1, PDCD1, PDCD1LG2, PDGFRA, PDGFRB, PDK1, PIK3C2B, PIK3C2G, PIK3CA, PIK3CB, PIK3R1, PIM1, PMS2, POLD1, POLE, PPARG, PPP2R1A, PPP2R2A, PRDM1, PRKAR1A, PRKCI, PRKN, PTCH1, PTEN, PTPN11, PTPRO, QKI, RAC1, RAD21, RAD50, RAD51, RAD51B, RAD51C, RAD51D, RAD52, RAD54L, RAF1, RARA, RB1, RBM10, REL, RET, RHEB, RHOA, RICTOR, RNF43, ROS1, RPTOR, RSPO2, SDC4, SDHA, SDHB, SDHC, SDHD, SETD2, SF3B1, SGK1, SLC34A2, SLX4, SMAD2, SMAD4, SMARCA4, SMARCB1, SMO, SNCAIP, SOCS1, SOX2, SOX9, SPEN, SPOP, SRC, STAG2, STAT3, STK11, SUFU, SYK, TBX3, TEK, TENT5C, TERT, TET2, TGFBR2, TIPARP, TMPRSS2, TNFAIP3, TNFRSF14, TOP1, TP53, TSC1, TSC2, TYRO3, U2AF1, VEGFA, VHL, WT1, XPO1, XRCC2, ZNF217, ZNF703
Column: Supplementary_Data.xlsx-SupTab1-Supplemental_Table_S1_Gene_list_of_CGPs

Paper: PMC12351229
